Source: Rummagene, which extracts columns of genes from supplementary tables. Genes are given as human symbols even where the study used another organism, and not in the table's order.

Genes (5): RPS28, RPS27, RPS23, RPS26, RPS25
Column: fpsyg-14-1080099.nxml--Item_3
Caption: items, factor 2 consists of six items, factor 3 consists of five items, factor **4**  Factor loading of social anxiety cognition scale for college studentsS23S25S26S27S28S36

Paper: PMC9892844
